Gene lists read by software from the paper's tables and supplementary files (Rummagene). Names were converted to human gene symbols, whatever the organism studied; row order is not kept.

Genes (6): ATP5PF, F2, F3, F5, F7, F8
Column: pharmaceutics-15-01602.pdf-1-Unnamed_0

Paper: PMC10305712
